Source: Rummagene, which extracts columns of genes from supplementary tables. Genes are given as human symbols even where the study used another organism, and not in the table's order.

Genes (151): A2M, ACTG1, ACTG2, ACTN1, ALDOA, ANXA1, ANXA2, APOA1, APOC3, APOD, ARG1, ASAH1, ASPRV1, ATP5F1A, ATP5F1B, AZGP1, B4GAT1, BLMH, C4B, CALML3, CALML5, CASP14, CAT, CCDC88A, CCT8, CDC42, CDSN, CFAP100, CFH, CFL1, CLU, COL1A1, COL1A2, COL6A1, CREG1, CTSD, CUL3, DCD, DDX17, DMBT1, DSC1, DSC3, DSG1, DSP, ECM1, EEF1A1, EIF4A1, ENO1, EPPK1, FABP5, FGA, FGG, FMOD, FN1, GAPDH, GGCT, GSDMA, GSTP1, H3C15, H4C1, HBA1, HBB, HBD, HLA-A, HNRNPA2B1, HNRNPH1, HNRNPK, HP, HPX, HSP90AA1, HSP90AB1, HSPA1B, HSPA5, HSPA8, HSPB1, HSPD1, IGF2R, ILF2, JUP, KIF23, KPLCE, KPRP, KRT6B, LACRT, LCE1B, LCN1, LDHA, LDHB, LGALS4, LGALS7, LMNA, LTF, LYZ, MSN, MUCL1, MYL6, NCCRP1, NME1, PCBP1, PCBP2, PGK1, PHB1, PIGR, PIP, PKM, PKP1, POF1B, PPIA, PPIB, PRDX1, PRDX2, RACK1, RBP4, RNASE3, RPL11, RPL30, RPS14, RPSA, S100A7, S100A8, S100A9, SBSN, SERPINA1, SERPINB12, SERPINB3, SERPINB4, SFN, SLC25A5, SLC3A2, SNRPD3, SPRR1A, SPRR2E, SSR4, TF, TGM1, TGM3, TKT, TPI1, TPM4, TUBA1B, TUBB, TUBB4B, TUBB8, TUFM, TXN, UBA52, VCL, VIM, VNN2, WDR18, YWHAZ
Column: 12967_2025_Article_6361.nxml-Table_1-T_Gene_names

Genes (250): A2ML1, ACTG1, ACTG2, ACTN4, ACTR3, AHCY, AHNAK, ALDH3A1, ALDH9A1, ALDOA, ALDOC, ALOX12B, ALOXE3, ANXA1, ANXA2, ANXA4, ANXA5, ANXA7, APOD, ARG1, ASPRV1, ATP5F1A, ATP5F1B, ATP6V1A, ATP6V1B2, AZGP1, BGN, BLMH, CALML3, CALML5, CAPG, CAPN1, CAPZA1, CAPZB, CASP14, CAT, CCT8, CDC42, CDSN, CFL1, CKAP4, CLTC, CNFN, COL1A1, COL1A2, COL6A1, COL6A3, COPB2, CPA4, CPNE3, CRCT1, CSRP1, CTSA, CTSB, CTSD, CTSV, DCD, DCN, DDX3Y, DES, DSC1, DSC3, DSG1, DSP, ECM1, EEF1A1, EEF2, EIF4A1, EIF6, ENO1, EPPK1, EVPL, FABP5, FASN, FHL1, FLNA, FLNB, FN1, FSCN1, GAPDH, GBA1, GDA, GDI2, GDPD3, GGCT, GLUL, GM2A, GSDMA, GSTP1, H2AC14, H2BC13, H4C1, HAL, HBA1, HBB, HEXB, HNRNPA2B1, HNRNPH2, HNRNPU, HSD17B4, HSP90AA1, HSP90AB1, HSPA1B, HSPA5, HSPA6, HSPA8, HSPA9, HSPB1, HSPD1, IDE, IL36G, IMPA2, IVL, JUP, KLK13, KLK5, KLK7, KPLCE, LAMP1, LCE1A, LCE1B, LCE1D, LCE1E, LCE1F, LCE2A, LCE2C, LCE2D, LCE3D, LCN1, LCN2, LDHA, LGALS7, LMNA, LTF, LUM, LYZ, MDH1, MDH2, ME1, MSN, MYH14, MYH9, MYL6, NCCRP1, NEU2, NPEPPS, NUDT5, PCBP1, PGAM1, PGK1, PGM2, PIGR, PIP, PKM, PKP1, PLA2G4E, PLBD1, PLEC, PNP, POF1B, PPIA, PPIB, PPL, PRDX1, PRDX2, PRDX6, PSMA1, PSMA3, PSMA4, PSMA5, PSMA7, PSMB1, PSMB2, PSMB4, PSMB5, PSMB6, RAB14, RAB7A, RBP4, RNASE7, RNH1, RPL10, RPL11, RPL12, RPL13, RPL17, RPL19, RPL22, RPL24, RPN1, RPS13, RPS14, RPS16, RPS18, RPS26, RPS28, RPS3, RPS3A, RPS4X, RPS7, RPSA, S100A11, S100A14, S100A2, S100A7, S100A8, S100A9, SBSN, SDR9C7, SERPINB12, SERPINB3, SERPINB4, SERPINB5, SERPINB8, SET, SFN, SKOR1, SMPD3, SOD1, SPRR1A, SPRR1B, SPRR2B, SPRR2D, SPRR2E, SPRR2G, SPRR4, SSR4, TALDO1, TF, TGM1, TGM3, TGM5, TKT, TMED10, TMED9, TPI1, TREX2, TUBA1A, TUBA1C, TUBB4B, TXN, TYMP, UBA52, VCL, VCP, VIM, YOD1, YWHAE, YWHAG, YWHAZ
Column: 12967_2025_Article_6361.nxml-Table_3-T_Gene_names

Paper: PMC11987450
